Source: Rummagene, which extracts columns of genes from supplementary tables. Genes are given as human symbols even where the study used another organism, and not in the table's order.

Genes (5): DNAAF2, SPAG16, ABCB11, ABCB4, ATP8B1
Column: 12876_2018_Article_835.nxml--Gene_showing_sequence_variation
Caption: Overall, 9 patients were found to have 9 different major genomic variations (Table **2**)  ‘Pathogenic’ or ‘Likely pathogenic’ genomic variations identified in Indian patients with PFIC syndrome‘Pathogenic’/ likely pathogenic variationsATP8B1PF20PF19PF18ABCB11PF13ABCB4Variation of ‘uncertain significance’

Paper: PMC6032793
